Paper: PMC11350583
Source: Rummagene, which extracts columns of genes from supplementary tables. Genes are given as human symbols even where the study used another organism, and not in the table's order.

Column: au4c00282_si_002.xlsx-Sheet1-GeneName
Genes (295): CBX1, EPRS1, RPA2, FUBP1, U2AF2, CDK12, XRCC6, SRSF1, BRCA1, HNRNPM, UCHL3, TSN, SF3B1, STX17, ANAPC5, APAF1, CDK6, NCOA3, PHB2, DYNC1LI1, SRRM1, ALDH7A1, SAE1, MORC2, FLNA, BID, H4C1, RPL4, ANXA2, EPB41, QARS1, ANK2, DDX1, SPEN, HARS1, EP300, NARS1, SUB1, CERT1, YARS1, MED23, CNOT1, AGO2, APEX1, VPS25, TNPO1, CHEK2, TOP1, AIFM1, KRT14, DARS1, VRK1, USP14, CREBBP, ACTB, MID1, IKBKG, ALDH9A1, P4HB, RAN, VIM, PAK4, PSMD4, NUP98, GEMIN5, NHERF1, RB1, HSD17B10, ADK, BRD4, PRDX4, UBA2, U2AF1, GGA1, OGT, YWHAZ, PPP3CA, POLA2, DDX6, UBR5, H3-3A, ANP32E, TYMS, AP1B1, RALA, SF1, NEDD8, USP7, HSPA1B, FHOD1, TARDBP, PAK2, IPO13, ILF2, EIF4EBP1, BLM, ATG16L1, EIF1AX, LYN, ARFGEF1, MAPK1, KARS1, EIF4B, ARID4B, RPL10, HNRNPF, TMSB4X, HDAC1, GNAQ, FKBP5, SERBP1, CAD, CIAPIN1, UBA5, SOD1, PYCR2, FKBP8, SNRNP70, PHF2, DDX39B, EHMT1, AHCTF1, XRCC5, RPA1, NUP133, OCLN, PLOD3, DICER1, RAC1, TAF1, AP1G1, TMPO, ADSL, MAPRE1, HYPK, POLRMT, GTF2F1, CDC23, MAT2A, CLPB, PAK1, SNRPB, HNRNPA2B1, ACOT2, TP53BP1, UGDH, PRKAR2A, CRK, CIRBP, POLR2A, CBS, HADHA, TAF4, PFKFB2, HNRNPA1, DIABLO, YAP1, NPM1, SRRM2, FMR1, ATL3, STAT1, NOLC1, EIF4E, EIF1, MCL1, RPL24, GLB1, H2BC11, EIF2AK2, HPRT1, DPP8, SNX9, NONO, SLC25A24, NUMB, TCERG1, ROCK1, ACTL6A, ITGB1, ABI2, OSBP, NUP153, SOS1, NSD2, LONP1, DSG1, STK3, DNM1, DPYSL5, NUCB2, PABPC1, EIF4A3, RBBP7, CDC16, VCP, DARS2, LMAN1, CDC37, SLBP, GMPS, SNX3, SSB, PPP1R11, TPT1, MAP2K6, IPO5, STIM1, PRC1, TSNAX, NCK1, NAA10, PTMA, EDC3, HSPA5, PNPO, PTBP1, TTN, DDX3X, UPF1, ASPSCR1, PRPF19, SECISBP2, YY1, RELA, HMGB1, RPS6KB1, SND1, BAX, COTL1, KIF11, UBE2Z, PGM1, TRIP10, PITRM1, ATF7IP, EZH2, ALDH4A1, FEN1, AASDHPPT, PA2G4, SNRPA, SHOC2, RPLP2, PAFAH1B1, PIN1, SPTA1, RABEP1, ADRM1, NAA15, CALR, PTGES3, PTK2, MCM2, CCNH, CUL2, DCPS, SNRPD3, CASC3, EIF4G1, CASK, P4HA1, UBTF, DDX23, KHSRP, SESN2, UHRF1, BCR, PITPNA, GORASP2, COPS5, TJP1, KRT5, CAPRIN1, PAICS, EZR, PLS3, CMTR1, FASN, SRPRA, ABL1, KLC1, TRIO, UPF2, SNW1, MEPCE, FERMT2, TLK2, KHDRBS1, RBM8A, OTUD7B, DTD1, TK1, DDX19B, NEFM

Column: au4c00282_si_003.xlsx-Sheet1-GeneName
Genes (102): FMR1, SAE1, CIAPIN1, PITPNA, TP53BP1, DDX23, PAK2, TJP1, AHCTF1, SNRNP70, TAF4, EIF4G1, YY1, UBA2, IKBKG, TLK2, RAN, SRSF1, CREBBP, PRDX4, EIF4EBP1, UPF2, EIF4B, EIF1AX, RB1, EP300, PPP3CA, SECISBP2, PTGES3, POLA2, POLRMT, EIF2AK2, TMSB4X, H3-3A, SERBP1, PPP1R11, NSD2, HDAC1, PRC1, KRT5, SNX3, GNAQ, NHERF1, STX17, NUCB2, CDC37, TK1, PSMD4, SSB, RPL24, NOLC1, BRD4, ADRM1, EZR, CHEK2, NPM1, TARDBP, SF3B1, HYPK, DDX3X, UBE2Z, SRRM1, SNRPB, NUP98, PAK1, HMGB1, EZH2, ABI2, NUP153, EIF1, RPLP2, TSNAX, DSG1, ATG16L1, RELA, YAP1, CBX1, CDC16, DTD1, H2BC11, H4C1, HNRNPA2B1, PTMA, SESN2, STK3, SNRPA, NAA10, BRCA1, BID, U2AF1, GORASP2, SNRPD3, TOP1, ACTL6A, SRRM2, RPA2, SUB1, RPL4, CRK, CIRBP, CALR, DYNC1LI1
